Paper: PMC10046993
Source: Rummagene, which extracts columns of genes from supplementary tables. Genes are given as human symbols even where the study used another organism, and not in the table's order.

Column: curroncol-30-00267.nxml--Unnamed_0
Caption: genes were up-regulated in TACE responders and only two genes (8%, 2/25) were down-regulated (**Table 2**)  The strongest differentially expressed genes among TACE responders and non-respondersCXCL1CXCL6CD22IL8CD19LIFCXCL14CD79ACD79BLTFIL18CCL21CXCR4IL7RLTBITGB4CD37DUSP4SELLTIGITCREB5CSF2RBCD3EHSD11B1MME
Genes (25): CCL21, CD19, CD22, CD37, CD3E, CD79A, CD79B, CREB5, CSF2RB, CXCL1, CXCL14, CXCL6, CXCL8, CXCR4, DUSP4, HSD11B1, IL18, IL7R, ITGB4, LIF, LTB, LTF, MME, SELL, TIGIT
